Source: Rummagene, which extracts columns of genes from supplementary tables. Genes are given as human symbols even where the study used another organism, and not in the table's order.

Genes (15): AKT1 AKT1S1 CHEK2 CREB1 EGFR HSPB1 MAP2K1 MAPK3 MARCKS NFKBIA PTK2 PTPN11 RPS6KA1 SMAD3 STAT3
Column: 40035_2026_577_MOESM1_ESM.docx-1-Protein-assay_abbreviation

Genes (7): CCL7 CNTF KITLG MB MMP9 RETN SERPINE1
Column: 40035_2026_577_MOESM1_ESM.docx-2-Protein-assay_abbreviation

Genes (13): CCL2 CCL20 IL10 IL13 IL17A IL18 IL2 IL4 IL5 IL6 IL7 TNF VEGFA
Column: 40035_2026_577_MOESM1_ESM.docx-3-Protein-assay_abbreviation

Paper: PMC13579807
